Paper: PMC7809619
Source: Rummagene, which extracts columns of genes from supplementary tables. Genes are given as human symbols even where the study used another organism, and not in the table's order.

Column: mmc3.xlsx-E_human_orthologs-Unnamed_3
Caption: See also Figure **S2**  Table S2. Defining an Oomycete Recognition Response (ORR), Related to Figure 2(A) Upregulated genes, (B) Downregulated genes, (C) Criteria used in ORR definition, (D) Overlap between ORR genes and other datasets, (E) ORR genes with human homologs, (F) Predicted tissue distribution of induced ORR genes
Genes (196): IDE, CYP2A6, TRIM74, CYP2S1, TRIM52, KDR, RFPL1, TOR1A, FSD2, LIPN, CACNA1G, AMY1C, TRIM58, TRIM17, NXNL2, BAAT, CBL, LIPF, KIT, HSP90B1, CHUK, ARRDC2, CST5, CYP2D6, TRIM4, FBXO6, CYP2B6, KLHDC8A, PDGFRB, CYP2A7, TRIM22, GPAM, LIPM, RAC1, TRIM38, CBLB, PLAA, TRIM41, TRIM62, IKBKE, SCARB1, CYP2U1, TNS1, TRIM73, GPAT2, TRIM65, CTSV, TRIML1, SKP1, TRIM49D2, SPARC, TNS2, CYP2W1, TRIM27, TRIM6-TRIM34, UGT3A1, TRIM31, RFPL2, HSP90AA1, AMY2A, PDGFRA, TRIM34, CYP2C19, TRIM64, DDHD1, AMY2B, RFPL4B, MARCO, ARRDC3, RAC3, SCD, KCTD7, SPARCL1, FLT4, SLC8A1, KCTD6, ACOT6, FLT1, CTSS, LIPA, TRIM43B, CST1, TRIML2, CYP2C8, CYP2R1, RHOG, SLC8A2, LIPK, CACNA1I, CTSK, ARRDC4, TXNIP, RFPL3, LIPJ, CTSF, MFSD11, SMPD1, GLRA2, RFPL4AL1, NXNL1, GLRA1, ACOT2, OTOL1, TRIM50, TRIM36, CYP2C18, TRIM26, CST7, IKBKB, KCTD14, CTSO, TRIM72, TOR4A, MID1, TRIM64B, GLRB, TOR2A, RNF39, TRIM11, TRIM77, ACOT1, CYP2A13, GLRA3, SLC8A3, CTSL, CNOT2, CYP2J2, FLT3, TRIM75, CYP2C9, BSPRY, CST3, AMY1B, TRIM39, TOR1B, TRIM69, LOC102724560, ARRDC1, TRIM60, TRIM5, STYK1, AMY1A, MEFV, TRIM68, TRIM6, TRIM49, CSF1R, CTSB, SFTPD, TNS3, CST2, ADGRV1, HSP90AB1, HDDC3, ACOT4, MCHR2, TRIM35, ACCSL, TRIM51, TRIM7, SCD5, KLHDC8B, TRIM15, CACNA1H, CYP2F1, CD36, NRDC, RFPL4A, CUL1, RAC2, LTA4H, SCARB2, TRIM39-RPP21, ACCS, TOR3A, CBLC, TRIM49B, UGT3A2, TRIM21, CST4, TNS4, TRIM49D1, CSTL1, TRIM10, TRIM25, MAP3K4, TFPI, TRIM61, CYP2E1, TRIM43, MCHR1, CST6, CBS, TRIM49C, GAN, NXN

Column: mmc3.xlsx-E_human_orthologs-Unnamed_4
Genes (195): NXNL2, TRIM39, ACOT1, CST3, TRIM5, GPAM, CYP2C19, NXN, TRIM75, LIPM, KCTD7, LIPJ, CYP2F1, GAN, TRIM6, CYP2J2, SCD, TRIM72, NRDC, TOR4A, MFSD11, RAC1, GLRA3, TNS4, HSP90AB1, TRIM17, TRIM38, PDGFRB, MAP3K4, TRIM39-RPP21, MCHR1, TRIM62, CYP2E1, IDE, TRIM43B, CNOT2, AMY1A, TRIML2, CTSS, GLRA1, HDDC3, CYP2U1, RHOG, BSPRY, CYP2A13, TRIM60, RNF39, CYP2D6, IKBKE, NXNL1, TRIM31, CYP2A6, TRIM41, LTA4H, PDGFRA, FLT4, CST7, KLHDC8B, CBLC, CACNA1G, CBLB, TRIM49D2, TNS1, CST5, FSD2, TOR2A, KDR, TRIML1, RFPL4A, TRIM64, CYP2C8, MEFV, TXNIP, FBXO6, GLRA2, TRIM64B, AMY1B, TRIM21, TRIM34, LIPK, CUL1, TRIM10, SLC8A2, TRIM58, TFPI, RFPL4AL1, TRIM43, ACOT6, KCTD14, LIPF, TRIM49, SPARC, CYP2C18, CYP2S1, CST2, CSTL1, MARCO, FLT1, BAAT, PLAA, FLT3, DDHD1, RAC2, TRIM68, HSP90AA1, SFTPD, TRIM74, RFPL2, TRIM15, ARRDC1, CACNA1H, CBS, SLC8A3, TOR3A, TRIM51, OTOL1, SLC8A1, TRIM7, TRIM49C, LIPA, TRIM50, TRIM27, TNS2, RAC3, TRIM52, SCD5, TRIM69, TRIM49D1, ARRDC3, ACCSL, TRIM65, CST6, CYP2A7, TRIM6-TRIM34, CTSL, ARRDC4, MCHR2, STYK1, ARRDC2, TRIM73, CSF1R, RFPL3, CHUK, SPARCL1, CYP2C9, CTSV, CYP2W1, AMY1C, CTSB, MID1, CBL, TRIM36, IKBKB, CYP2B6, GPAT2, TRIM22, SCARB2, TRIM61, RFPL1, TRIM49B, KCTD6, CST1, CTSO, TRIM25, TRIM77, TRIM11, TRIM35, RFPL4B, CTSK, CYP2R1, CST4, HSP90B1, KLHDC8A, KIT, AMY2A, ACCS, UGT3A2, TRIM4, CTSF, ACOT2, TOR1B, GLRB, TNS3, AMY2B, ACOT4, SKP1, TRIM26, TOR1A, SCARB1, CACNA1I, ADGRV1, UGT3A1, SMPD1, CD36, LIPN
